Paper: PMC12805582
Source: Rummagene, which extracts columns of genes from supplementary tables. Genes are given as human symbols even where the study used another organism, and not in the table's order.

Column: WNL-2025-204992.nxml-Table_1-Gene
Genes (12): TECPR2, KCNT1, ATP1A3, KCNQ2, ATN1, TUBB4A, SCN8A, KIF1A, FLVCR1, PEX1, SCN2A, ATM
